Source: Rummagene, which extracts columns of genes from supplementary tables. Genes are given as human symbols even where the study used another organism, and not in the table's order.

Genes (581): ABCA4 ABCB5 ABI3BP ABLIM2 ACACA ACADVL ACP1 ACSM3 ACTA2 ACVR2A ADAM8 ADAMTS10 ADAMTS18 ADAMTS8 ADAMTSL2 ADAMTSL5 ADGRA1 ADI1 ADM ADNP ADORA2A ADRA2C AGER AGR2 AHI1 AKT2 ALDH1A3 ALX4 AMER1 ANKFN1 ANKH ANKRD11 ANXA6 AP3B1 APLN APOB APOL1 APOLD1 APOOL AQP4 ARHGAP12 ARHGAP18 ARHGEF1 ARL3 ARRB1 ARVCF ASNS ASTL ATCAY ATF2 ATOSA ATP6V0A1 ATP6V1A ATP6V1F ATP8A2 AURKA AURKAIP1 AVPR2 B9D1 BASP1 BBLN BCL10 BIN3 BMP10 BNIP1 BST1 C1S C8orf44-SGK3 CA9 CADM1 CADPS CALCR CALD1 CAV1 CCL4 CCN4 CCNA1 CD109 CD247 CD300LG CD37 CD46 CD72 CD99 CDK6 CDK9 CELF6 CEMIP CEP350 CFAP298 CFD CGNL1 CHAC1 CHAF1A CHD6 CHST1 CLDN7 CLTB CLVS1 CNTN1 CNTN4 COL22A1 COL24A1 COQ7 COX17 COX5B CP CPSF4 CPT2 CREBRF CRHBP CRIM1 CRISP2 CRYBA4 CSNK2B CTCF CTDSPL2 CTSC CUL2 CXCL14 CYB5R1 CYP1B1 CYP2S1 CYTH3 DAPK1 DCLK2 DCTN6 DEAF1 DEF6 DEK DENND1B DHRS3 DLL4 DNAH9 DNAJA4 DNAJB12 DNM1 DUOXA2 DYRK1A E2F3 E2F6 EBF2 EBI3 EBP ECHDC1 ECM1 EDAR EDN3 EGF EGFR EGLN1 EIF1B EIF3J EIF4G1 EIF4G2 EMC6 EMP1 EN1 ENHO ENTPD3 ENTR1 EPB41L5 EPN3 ERBB2 ERP44 ESPL1 EVA1A EVC2 EXOSC1 EXOSC6 EYA1 EYA3 F2RL3 F5 F9 FAF2 FAM171A1 FAM180A FAM222B FAM50A FANCF FARP1 FBXL18 FBXO32 FBXO34 FGA FGF1 FHOD1 FIGN FKBP3 FYB1 G3BP2 GADD45A GALNT3 GATA2 GEMIN6 GFOD1 GFPT1 GGTA1 GLP1R GNAS GPAT4 GPER1 GPR55 GRAP2 GRHL3 GRINA GRN H2AC25 H3-5 H3C14 HAND1 HDAC1 HDAC5 HDAC9 HEPACAM HIVEP1 HIVEP3 HK2 HLA-DPA1 HM13 HMBOX1 HMGCL HNMT HNRNPA0 HOXA9 HOXB4 HOXC11 HOXC12 HOXC13 HP HPS5 HRG HSD11B1 HSPD1 ICOS IDH1 IFIT1 IFITM2 IGF1R IGF2BP1 IGF2R IL15RA IL17RA IL22 IL6 IL7 IL7R ING4 ING5 INHA INTS11 IPO7 IRX5 IRX6 ITGB6 JAK1 JAM3 KALRN KCNJ11 KCNK7 KCNN4 KDM6A KHDRBS3 KIRREL2 KISS1R KITLG KLF12 KLHL27 KLHL3 KLHL35 KLHL5 KLK4 KPNA3 KPNB1 KRT5 KRTAP11-1 KRTCAP2 KTN1 LAMC3 LARS1 LCOR LDB1 LDB2 LILRB2 LIMK2 LIPG LIPM LMF1 LMTK2 LOXL4 LPAR2 LRATD2 LSS LTB LYL1 MAML1 MAP2 MAP2K5 MAP2K7 MAPK11 MARCKS MAX MBNL1 MBNL2 MCM4 MECP2 MED25 METTL16 METTL22 METTL3 MITD1 MKI67 MKLN1 MNDA MRPL39 MRPL50 MRTO4 MT1M MT2A MT3 MTMR4 MVB12B MX1 MYOF MYOZ1 NCAM1 NCR3 NDP NDRG4 NDUFA1 NDUFV2 NEK4 NETO2 NF1 NFAT5 NFIX NFKB1 NFYC NGF NKD2 NLRP1 NOL11 NOL4 NOTCH4 NOVA1 NPTX2 NPY1R NR3C2 NR4A2 NRXN1 NRXN3 NUCB1 NXPH1 OPRM1 OR5AK2 OR9I1 OSR1 OTX1 OTX2 OXCT1 P2RX2 PADI2 PAFAH1B1 PAK3 PALS1 PANK1 PAX6 PAX7 PCDH7 PCDH8 PCDH9 PCDHA12 PCDHB2 PCID2 PDCD1 PDCD10 PDRG1 PDX1 PFKP PGLYRP1 PGM2L1 PHETA1 PHF1 PHLDA2 PIGF PIGP PIGR PIP5K1C PITPNM3 PLAT PLCB2 PLEKHH3 PLIN1 PNRC1 POLR2E POU2F3 PPARG PPIB PPM1D PPP1R12A PPP1R14B PPP2R2A PRCC PRDM1 PRKACA PRKAG1 PRKCH PROS1 PRRC2C PSD PSEN2 PSMB2 PSMB5 PSMB7 PSMD2 PSTPIP1 PTAFR PTCHD4 PTGR3 PTMS PTTG1 PUF60 PURA QKI RAB3IL1 RALGPS1 RANBP1 RASAL2 RASGRP2 RASSF9 RBM47 RCAN2 REG1A RFC5 RFTN1 RHOA RHOH RIBC2 RNF5 RPL21 RPL38 RPS21 RPS27A RPS29 RPS3 RSBN1 RUNX1T1 RUNX2 SARDH SART3 SBF2 SC5D SCAF11 SCARB2 SCN11A SCOC SDHAF2 SEC23B SELENOP SEMA3G SERPINB2 SERPINE1 SERPINE2 SERPINF1 SERPING1 SEZ6L2 SFN SFTPA2 SGPP1 SHANK3 SKIL SLA SLC11A1 SLC16A3 SLC17A3 SLC1A3 SLC1A4 SLC25A12 SLC25A20 SLC2A3 SLC41A1 SLC47A1 SLC7A2 SLC7A7 SLCO4A1 SNRPD2 SNTB2 SOAT1 SOD2 SOX14 SP110 SP3 SPACA3 SPON2 SPRY2 SRCIN1 SRF SRI SRPK3 SSBP4 SSTR2 STC1 STIMATE STN1 STXBP3 SULT2A1 SUN5 SUPV3L1 SYK SYNGR1 TAFA1 TAGLN TBC1D5 TBC1D8 TBL1X TBX1 TCIM TCP1 TEN1 TGFBR2 TIMP3 TM4SF1 TM4SF4 TM7SF2 TMCC3 TMED10 TMEM219 TMEM97 TMF1 TNFRSF8 TNFRSF9 TNFSF13B TNRC6A TNRC6B TOX TPCN2 TPI1 TPP2 TRAF4 TRAM1 TRIM9 TRMT61B TSPAN4 TTLL7 TXNRD2 UBE2G1 UBE2I UBE2M UBL5 UBR5 UCHL1 USP36 VASN VASP VAV1 VAX1 VEGFC VENTX VN1R3 VPS50 WDR81 WFDC2 WHR1 WIPF2 WNK1 WNT3A WNT5B WRAP53 XBP1 YBX1 ZBED2 ZC3H15 ZCRB1 ZDBF2 ZFR ZKSCAN8 ZMAT3 ZNF205 ZNF207 ZNF239
Column: EMS117977-supplement-Supplementary_Data2.xlsx-6235_preselected_GeneSets-Unnamed_213
Caption: run the final BubbleMap analysis, we used a total of 24 selected gene sets (**Supplementary Data 2**)

Genes (591): A2ML1 ABL1 ACADL ACTA2 ACTN4 ADAM17 ADAMTS12 ADAMTS8 ADAMTS9 ALB ALDH18A1 ALDH3B1 ALK ALX4 AMIGO2 ANAPC15 ANPEP AP1G1 APCDD1 APP APPBP2 AQP3 ARCN1 ARHGAP11B ARHGAP12 ARHGAP36 ARHGAP8 ARHGEF4 ARPC5 ASAH1 ASPHD1 ATF7IP2 ATP6V0A1 ATP7A ATR AURKA AXIN2 BCL2L11 BLNK BMP1 BMP6 BTAF1 C1orf116 C2 C3orf52 C4A CA11 CA7 CABLES1 CABP1 CACNB4 CACNG5 CALD1 CAMK2G CAMSAP3 CARD10 CATSPERD CBLL1 CCDC177 CCDC22 CCDC47 CCDC6 CCL2 CCL20 CCL22 CCL7 CD109 CD207 CD68 CD74 CD84 CD86 CDC37 CDK8 CEBPB CEBPD CENPE CENPH CHD2 CHD5 CHMP1B CHRM1 CHRNB1 CHSY3 CLDN2 CLK1 CLVS1 CNP CNTN5 COL23A1 COL5A2 COMMD3 CORO1B COX15 COX5A CPED1 CPNE1 CPOX CRABP1 CRABP2 CREB3 CREB5 CREBRF CRYGD CSAG2 CSF3R CSHL1 CSNK2B CTDSPL2 CTNND2 CTSH CTSW CUL1 CXCL3 CYP20A1 DCSTAMP DDX17 DGAT2 DHRS3 DHTKD1 DHX30 DHX36 DIXDC1 DLG2 DLG3 DLG4 DMRT1 DNER DOK1 DPF2 DPH2 DPP7 DTWD2 DYNC2H1 E2F6 EDN2 EEIG1 EGLN1 EGLN2 EIF2AK1 EIF2B4 EIF4G1 EIF4G2 ELOA EMC9 ENO3 EP300 EPN3 ERAP1 ERF ERLIN1 ETFDH EYA1 EZR F2 FAM171A1 FAM187B FAM20B FAM3C FBN1 FBP1 FBXL7 FBXO38 FHOD1 FLT1 FNBP1L FRG1 FSAF1 FTHL17 GABBR1 GALNT15 GCC1 GDF11 GLIPR2 GLIS1 GLS2 GLUL GNAO1 GNL1 GNMT GPER1 GPR18 GPR20 GPR3 GSN GTF2A1 H1-0 H2AC18 H2AC25 H4C5 H4C8 HAGH HEPACAM HFE HINT1 HIRIP3 HIVEP3 HLA-DMB HLA-DQA1 HLA-E HMGA1 HMGB1 HNRNPD HOXB3 HOXB4 HOXB6 HOXC13 HP HR HSPB8 HSPD1 HSPH1 HTR2B HTRA4 ID2 IFNA10 IGBP1 IGFBP7 IGLL1 IKBKB IL2RB IL9 ILF3 IMMP1L IMMP2L IMPA1 INHBB INPP5E IPO7 IRF2BP1 IRS2 IRX4 IRX6 ITGB1BP1 ITIH5 JUNB KANK3 KCNJ13 KCNK18 KCNMB4 KCNQ5 KDM3B KDM5B KICS2 KIRREL3 KLHDC8B KLHL22 KLRK1 KPNA1 KPNA3 KRTAP19-6 KRTCAP2 LAG3 LAMA5 LAMB3 LAMP2 LATS1 LEF1 LEP LEPROT LIN7C LMO7 LNPEP LOXL1 LPAR4 LPAR6 LPL LRRC31 LRRC8C LRRFIP2 LSR LYPD3 LYST LYZ M6PR MAEL MAGI1 MAP3K9 MAPRE1 MARCHF8 MASP1 MAX MBNL1 MBNL2 MCC MCCC1 MCM2 MCM3 MED1 MELK MGLL MGST1 MICA MICAL1 MIEN1 MOSMO MPC2 MPPED2 MRPL48 MRPL9 MRPS6 MSH6 MSI2 MT1E MT1F MTOR MYD88 MYLK3 MYO18B NBN NCOA3 NCOA4 NCOA5 NCOA6 NDFIP1 NDRG1 NDUFA9 NEDD4 NEDD4L NEK9 NET1 NFIX NIBAN1 NKX2-3 NOC2L NOL4 NOS1AP NOVA1 NPAS3 NPY2R NR1H2 NREP NRG2 NRK NRXN3 NSG1 NUCLEOLIN NUP107 NUP210 OAS2 ODAPH ONECUT2 OR5B2 OR9Q1 OSBPL1A OSM OTUD4 OTX2 PABIR2 PAFAH1B1 PAK3 PANK2 PARP12 PAX6 PC PCDH7 PCDH8 PCDHA13 PCDHGC3 PCGF3 PCLAF PCYT1B PDCD2 PDE4B PDGFA PDGFRB PDLIM1 PEG3 PGAM2 PHC2 PHF21A PHLPP1 PI4K2A PIAS1 PICALM PIK3R3 PIP4K2B PKN1 PLAAT3 PLAT PLAU PLCB1 PLCB2 PLK2 PLOD1 PLTP PLXNA1 PMEPA1 PML PNISR POGLUT2 POLE2 POLR1A POLR1H POLR2B PPAN PPAT PPIA PPM1B PPM1D PPP1CA PPP1R3B PPP2R2A PRDM8 PRDX4 PRDX5 PREPL PRKAG1 PRKD1 PROSER3 PRR14L PRRC2B PRRX1 PRSS3 PSMB6 PSMD1 PSMD7 PSMF1 PTAFR PTEN PTH1R PTK7 PTPN1 PTPN6 PTPRA PTPRJ PUM1 PWP2 RABGAP1L RAI1 RAPGEF3 RBM12B RBMXL2 RCHY1 REEP3 RELL2 RELT RET RHOB RHOD RHOV RIPK1 RIPOR1 RMI1 RNF144B RNF19B RNF34 RPA1 RPL19 RPLP1 RPS23 RPS27L RPS3 RRAS RRM2 RSF1 RSU1 SATB1 SBF2 SCMH1 SCRN1 SCUBE2 SELL SEMA5A SERBP1 SERINC3 SERINC5 SERPINE3 SESN3 SET SEZ6L2 SFN SFSWAP SH3BP4 SH3BP5 SHC3 SHE SHISA6 SHKBP1 SIAH3 SIRT1 SLAIN1 SLC19A1 SLC1A7 SLC24A3 SLC25A25 SLC25A6 SLC29A3 SLC38A2 SLC41A2 SLC4A11 SLC52A2 SLC5A11 SLC7A11 SMS SNRPG SNX16 SORD SORT1 SOWAHC SOX10 SOX11 SOX9 SPHK1 SPOCK2 SPRY2 SPTA1 SRRM1 SRRM4 SSBP4 ST18 ST6GALNAC2 ST7 STOX2 SUCLG1 SUMO1 SV2B SWAP70 SYNGR3 SYNPR SYT10 SYT14 TAB3 TACR1 TAP2 TBC1D4 TBXA2R TCF7L1 TGFB2 TIFA TIMP1 TM4SF1 TMED5 TMEM47 TMEM88 TNF TNFRSF13C TNFRSF1A TNFRSF21 TNFSF10 TNIP3 TNNI3K TNS1 TOMM34 TOMM40L TRAF3 TRIM8 TRPM7 TSC22D3 TSPAN6 TTC17 TTI2 TYRO3 UBA52 UBALD2 UBAP1 UBE2B UBE2H UBE2I UBE3A UBIAD1 UBQLN4 UBR4 UBXN4 UCP2 UFD1 UNC50 UQCRH USP9X UTP18 VAT1 VCAN VIL1 VN1R3 WARS1 WDR20 WNT1 YES1 YTHDC1 YTHDC2 YWHAG ZAP70 ZC3H12A ZFPM1 ZFPM2 ZFYVE26 ZNF580 ZNF608 ZNF711 ZNF814 ZRSR2
Column: EMS117977-supplement-Supplementary_Data2.xlsx-6235_preselected_GeneSets-Unnamed_214
Caption: run the final BubbleMap analysis, we used a total of 24 selected gene sets (**Supplementary Data 2**)

Genes (589): ABCB7 ACOT9 ACOXL ACTMAP ADAMTS13 ADAMTSL1 AIF1L AKIRIN2 AKT3 ALAS1 ALDH1A2 ALG2 AMOTL1 ANAPC5 ANO1 ANTXR1 AP1S3 AP3S1 APAF1 APOBEC3H APOBR APOE ARCN1 ARF6 ARHGAP26 ARHGAP4 ARHGAP45 ARL3 ATF5 ATP2C1 ATP7A ATXN7L2 AXIN2 B2M BAD BAG3 BANP BCL11B BCL9 BIRC3 BKGD BMERB1 BOK BRD2 BUD31 C3 C5 CA4 CACNA1E CALD1 CARHSP1 CASQ2 CATSPERG CCAR2 CCDC3 CCL17 CCL2 CCL4L2 CCR1 CCT6B CD209 CD28 CD36 CD4 CD96 CDC25B CDH2 CDK11A CDK5R1 CDK6 CDKN1A CEBPD CELF3 CEMIP2 CEND1 CEP120 CES3 CHCHD5 CHD6 CHMP3 CHMP5 CHRM1 CHST1 CHST2 CLIP1 CNBP COL24A1 COL4A5 COL8A1 CORO2B COTL1 COX7A1 CREB1 CRISP3 CRYBG1 CRYZ CSRNP1 CTCF CTDSPL2 CTNNAL1 CTNND1 CTSS CXCL12 CYB5R4 CYCS CYP26B1 CYP27B1 CYP4V2 CYRIA DAPK1 DARS1 DCAF7 DCAF8 DCN DCSTAMP DCUN1D1 DCUN1D4 DCX DDR2 DDX51 DECR1 DEK DENND1B DESI2 DHRS3 DIAPH1 DLGAP3 DMRTB1 DNAJA4 DNAJB1 DNAJB4 DOCK1 DPH5 DPYSL2 DRC11 DTX2 DYNLRB2 E4F1 EDN1 EGFL7 EGR1 EGR2 EHBP1 EHD1 EIF2B3 EIF4G2 ELMO1 ELOC EML1 ENHO ENOX1 ENPP3 EPHA2 EPHA4 EPHB2 EPOR ESAM ESRP2 EXOC4 EYA1 EYA2 EYA3 FABP1 FABP4 FAF2 FAH FAM110A FAM43A FAM50A FANCI FBXO22 FBXO44 FGD1 FGD5 FGF20 FGFR1OP2 FIRRM FNBP1 FOLR2 FOS FOXK1 FOXN1 FZD1 G3BP2 GABBR1 GABRR2 GALNT1 GAPDH GCLC GCLM GDF10 GFUS GJD2 GLB1L2 GLIPR1 GMPPB GNA13 GNL2 GOSR2 GPI GPR137B GPR151 GPR161 GPR174 GRB7 GRN GSC GSTO2 GTF2A1 HAGH HAVCR1 HCFC1 HCN2 HDAC3 HERC2 HEY1 HIC2 HMGA2 HOXC10 HOXC11 HSP90B1 HSPB1 HSPD1 HTRA3 IDI2 IFIH1 IFITM1 IFNA17 IFNAR2 IFT54 IGF2BP1 IGF2R IKZF5 IL10 IL17RA IL22RA1 IL31RA IL6 IMPA2 ING3 INHA INPP4A INPPL1 IRAK1 IRAK4 IRX4 IST1 ITGA4 ITGA8 ITK JAM3 JUND KANSL1L KCNE5 KCNH4 KCNJ1 KCNK15 KCNQ4 KCNQ5 KDM3B KIF13A KIF3A KIT KLHL13 KLHL24 KPLCE KRT85 L1CAM LCOR LCP2 LGALSL LHB LIF LMNB1 LOXL1 LRCH4 LRRC47 LRRFIP2 LSR LTA LTB4R LVRN LZIC MACROH2A1 MAEL MAF MAP1LC3B MAP3K5 MAP3K7 MAP4K4 MAPKAPK2 MAPRE3 MBNL1 MBNL2 MCM3 MCM6 MDFIC MED13 MEIS2 MGP MID1 MME MMUT MPC1 MPHOSPH6 MRPL12 MRPL50 MS4A7 MSC MT2A MTHFD2L MTREX MTTP MUL1 MXRA7 MYBPC1 MYH10 MYO1G N4BP1 NABP1 NAP1L3 NAPEPLD NAPSA NCALD NCOA7 NDP NDRG2 NDUFAB1 NDUFS2 NDUFS3 NDUFV1 NES NEXN NFATC4 NFYA NFYC NKRF NOLC1 NPY5R NQO1 NR0B1 NR2F1 NRBP2 NRIP1 NRK NRXN3 NTHL1 NTN4 NUAK2 NUDCD1 NUFIP1 NUSAP1 ODAPH OGDH OIT3 OR5B12 OR9Q2 ORC4 OSR1 OTUD4 OTUD5 OTX1 OTX2 PAFAH2 PAK1 PARS2 PCDH7 PCDH8 PCDH9 PCDHA13 PCDHGA6 PCLAF PDE1A PDHB PDP1 PEG3 PEX3 PHC2 PHLDA1 PHPT1 PIGF PIK3CG PIP5K1A PLBD2 PLCB4 PLEKHA1 PLIN2 PLXNA2 PMAIP1 PMP2 POLR1G POLR3B POLR3F POU2F1 PPID PPP3R1 PRDM13 PREX1 PRKAG2 PRKCD PRKCE PRKCG PRKN PRMT5 PRPF3 PRPF40B PSMB7 PSMB8 PSMD4 PSPH PTGIS PTGR3 PTPN4 PTPN6 PTPRC PTPRN PURA PVR RAB13 RAB14 RAB5A RAPGEFL1 RARRES1 RASA3 RASA4 RBL2 RBM12B RBM47 RBM4B RBMS1 RBMXL2 RCAN1 RGS3 RHBDF2 RHOH RIMOC1 RNF122 RNF167 ROBO2 RPA2 RPA3 RPL10A RPL13 RPL34 RPL36A RPS19 RPS24 RPS6KA1 RPSA RRP15 RRP8 RSU1 RTRAF RUNX1 S100A8 S100A9 SAA4 SAMD9L SAMHD1 SC5D SCN1B SDR9C7 SEC16B SEC24D SEMA5A SERPINA4 SERPINB7 SERPINE3 SERPINF1 SETD2 SFRP1 SFTPD SH2D1B SHH SLC12A5 SLC1A6 SLC22A4 SLC35A5 SLC37A4 SLC43A1 SLC6A15 SLC7A11 SLC8A1 SMC6 SNIP1 SNX12 SOCS2 SOCS5 SORBS3 SOX1 SOX11 SOX15 SPCS2 SPEF1 SPNS1 SPTLC1 SRD5A2 SRP14 SRSF5 SSBP2 SSBP3 ST3GAL6 STK32B STOM STRBP STX1B STXBP6 SURF1 TAL2 TANK TBCC TCTA TERB1 TEX13B TG TGFA THNSL1 TIMM10 TJP2 TLN1 TMEM165 TMEM270 TMEM62 TNFAIP3 TNFRSF10B TNFRSF1B TOM1L2 TOMM40L TOMM7 TPM1 TPM2 TPP2 TRAF3 TREH TRIB2 TRIM29 TRIM3 TRIM58 TRIM63 TRPM3 TSPAN7 TST TTC39B TUBB6 U2AF2 UBALD2 UBD UBE2B UBE2E3 UBE2H UBE2N UBE2S UBR5 UBXN10 ULK1 UMOD UNG UTRN UTS2 VASP VAX1 VCAM1 VPS37B VPS45 WASL WDR44 WEE1 WFIKKN1 WFS1 WIPF2 WIPF3 WRAP53 WSB1 YAF2 YTHDC1 YWHAB YWHAQ ZC3H11A ZCCHC24 ZCWPW1 ZFC3H1 ZFHX4 ZFPM2 ZFTA ZFYVE26 ZNF205 ZNF385A ZPBP2 ZSCAN9
Column: EMS117977-supplement-Supplementary_Data2.xlsx-6235_preselected_GeneSets-Unnamed_215
Caption: run the final BubbleMap analysis, we used a total of 24 selected gene sets (**Supplementary Data 2**)

Genes (578): AAMP ABL1 ABLIM1 ACAD10 ACE ACOT7 ACTB ACTL6A ADAM15 ADAMTS19 ADAMTSL2 ADCY5 ADCY8 ADCYAP1R1 ADD1 ADD2 ADORA2A ADRB1 ADSL AGER AGT AHSP AIF1L AK1 AKAP7 AKAP9 AKT3 ALDH2 AMER1 ANKRD28 APEH APOF AQP1 ARC ARFIP2 ARHGAP25 ARHGDIA ARHGEF25 ARPP19 ASF1A ASTL ATF3 ATP2A2 ATXN2 AURKB BAP1 BBOX1 BCAN BHLHE40 BOC BOLL BRAF BSPRY BTBD10 BTG1 BTG2 BTG3 C1QTNF6 CA2 CA6 CACNA1C CACNA1D CACNA1G CACNA1S CACTIN CADM1 CAP2 CARMIL3 CBFA2T2 CCDC88A CCL5 CCN2 CD109 CD24 CD27 CD40 CD70 CD79B CDC42 CDC5L CDK11B CDK2 CDK6 CEND1 CEP95 CFL2 CFLAR CHFR CHTOP CKS1B CLDN1 CLDN18 CLDN23 CLEC4E CMPK2 CNN3 CNR1 CNTN1 COL1A2 COL25A1 COL5A2 CORO2B CORO7 COX6B1 CPM CPS1 CR1 CREB3 CRH CRTC2 CSDC2 CSF1R CSTB CTCF CTDSPL2 CTIF CTSD CUX2 CXCL1 CXCL2 CXCL3 CXCL9 DAAM1 DAP3 DAPK3 DBN1 DDR1 DDX23 DDX3X DICER1 DLG2 DLL4 DMRTA1 DNAJB4 DNAJC27 DPF3 DPY30 DTX1 DUS4L DUSP1 DYRK1A DZIP1 E2F5 ECT2 EEF1D EEIG1 EGR2 EHD3 EIF2B2 ENG ENHO ERLIN2 ERN1 ERO1A ERRFI1 ESR1 ETV4 F11R FABP1 FASTKD5 FEZF2 FFAR4 FHOD1 FKBP5 FLVCR1 FOXK2 FOXP1 FUT7 FZD5 G0S2 G3BP2 GADD45A GASK1B GATM GBP1 GEN1 GFPT2 GGNBP2 GINS2 GNPDA2 GPC3 GPR12 GPR61 GRIN2C GSC GSTZ1 GTF2IRD2 H2BC3 H3C7 HAGH HBA1 HCRT HDAC6 HDGFL3 HEATR1 HECW2 HERPUD1 HIC2 HIPK1 HIRA HIVEP1 HLA-DRB1 HMGA1 HOOK3 HOXA1 HOXA10 HOXB9 HOXC10 HPGD HR HRH4 HSP90B1 HSPA6 HSPA9 HSPB2 HTR3B ICAM1 ID2 IDH1 IER2 IER5 IFIT1 IFITM2 IFNA16 IFNAR1 IFNAR2 IFNG IFT122 IFT81 IGF2 IGF2BP1 IGFBP2 IGFBP5 IL12B IL12RB1 IL2RA IL7 ILK IMMP1L ING3 ING4 INHBA INPP5A INPP5F IRAK1 ISLR JMJD6 KANK1 KCNE3 KCNJ15 KDM3A KHDRBS2 KIF26B KIRREL2 KITLG KLF6 KLHL20 KLHL30 KLK1 KRT17 KRT34 KRT86 KRTAP19-2 LAMTOR4 LCN2 LDAH LDLR LILRA2 LITAF LLGL2 LMOD1 LONRF1 LRBA LSM1 LTB4R LUC7L2 LUM LY9 MACIR MALT1 MAN2A2 MAP3K3 MAP4K1 MAP4K5 MAPRE2 MATR3 MBNL2 MED8 MEF2C MFAP2 MFN1 MFN2 MINK1 MISP MLLT10 MMP13 MRM2 MRPS28 MS4A6A MSC MSX2 MYO10 MYO1B MYRIP NANOS1 NCAM1 NDP NDST4 NDUFA11 NDUFAF5 NDUFV1 NEXN NFIX NFKBID NHEJ1 NHSL3 NKIRAS2 NKX2-1 NLRP12 NMU NOD2 NOMO3 NOP16 NPHP1 NPIPB3 NR3C1 NR3C2 NR4A3 NREP NRG1 NRG2 NRGN NRIP2 NSG1 NSRP1 NT5C3B NTS NUP62 NUS1 OCRL OGDH OGDHL OIT3 OR10A2 OR1S2 OR5AN1 OS9 OSR1 OTX1 OTX2 P2RX4 PAF1 PAK3 PAK6 PALS1 PARM1 PCBP4 PCDH8 PCDH9 PCDHB16 PDCD2 PDE4B PDE7A PELI1 PGAM1 PGK1 PHACTR3 PHB2 PHF12 PIEZO1 PIK3CA PIK3R1 PIMREG PINK1 PIP4K2B PLA2G4E PLAAT1 PLEKHH3 PLEKHN1 PLG PLIN2 PLXNB1 PMEPA1 PNO1 POLR1D POLR1F POLR1G POLR2K POMP POPDC3 POU3F3 PPFIA2 PPM1A PPM1D PPM1E PPME1 PPP1R15B PRAMEF12 PRCP PRDM16 PRELID1 PREPL PRF1 PRKCI PRR14L PRR16 PSAP PSEN2 PSMB8 PSMC1 PSMD9 PTCHD4 PTGR3 PTK2 PTPRD PURA PURB RAB1A RAMAC RAP1A RARRES2 RASL11B RBFOX3 RBKS RBM26 RBM41 RBM43 RBSN RCN1 RFWD3 RHOC RHOG RHOH RHOQ RHOV RNF125 RNF144B RNF44 ROBO4 RPA3 RPL14 RPL18 RPL35A RPL9 RPS25 RPS3A RPS9 RTL3 RTL6 RUNX1T1 SACK1F SACS SAMD14 SAXO6 SCEL SCN1B SCNN1A SDHAF2 SEMA5A SERPINA5 SERPINB2 SERPINF1 SERPINF2 SERPINH1 SEZ6 SFN SGPL1 SH3BGR SHC2 SHC3 SHKBP1 SIN3A SLAMF1 SLC1A7 SLC22A17 SLC25A35 SLC25A4 SLC35B3 SLC38A4 SLC39A10 SLC71A2 SLC7A11 SLCO2A1 SMAD5 SMARCB1 SMIM5 SMOC1 SMPDL3B SNIP1 SNX13 SNX18 SOAT1 SON SORBS2 SOX12 SPAM1 SPEF1 SPSB2 SPTLC2 SQOR ST6GALNAC5 STAT6 STIP1 STK32B STK32C STMN4 STXBP2 SYNE3 TAC1 TACR1 TARBP2 TBC1D1 TBC1D9 TBCC TEC TECR TFRC TGFB1I1 TGFB3 TGFBI TIMM8B TLR3 TLR7 TM4SF5 TM7SF3 TMC3 TMC4 TMEM254 TMEM71 TMX2 TNFRSF17 TNFRSF21 TNFRSF9 TNIK TNRC6A TOMM40L TOMM70 TOP2A TOPORS TRAF1 TRDN TRIL TRIM3 TRIM8 TSC22D3 TSEN15 TSPAN4 TSPAN8 TUBA4A TUBAL3 TXNRD1 UBAC1 UBB UBE2C UBE2D1 UBE2H UBR5 UFD1 UQCRC2 URI1 VAMP7 VARS2 VASP VDR VIP VN1R3 VNN1 WAC WDFY1 WEE1 WFS1 WNT10A WNT5A XCL2 XIAP YWHAG ZFPM1 ZNF750
Column: EMS117977-supplement-Supplementary_Data2.xlsx-6235_preselected_GeneSets-Unnamed_216
Caption: run the final BubbleMap analysis, we used a total of 24 selected gene sets (**Supplementary Data 2**)

Genes (583): AAMP ABCB1 ACLY ACTC1 ACTN4 ADAMTSL3 ADARB1 ADRA1A ADRB2 AHSP AK4 ALDOC ALPL AMMECR1 ANGPTL4 AP1S1 AP4E1 APC ARHGAP4 ARHGAP8 ARID2 ARPC2 ARPP19 ASMTL ATP11B ATP1A2 ATP1B3 ATP2A3 ATP2B2 AUH AXL B4GALT1 BAD BAIAP2L1 BID BMP4 BTK C1QL3 C1orf116 C2CD4C C4BPA C9orf152 CA4 CA9 CACNA1B CACNA1E CACNB1 CALM3 CAMTA1 CASQ1 CASQ2 CAV2 CCDC107 CCDC6 CCL16 CCL18 CCR1 CCR6 CD163 CD200 CD22 CD27 CD274 CD3E CD83 CD84 CDC14A CDC7 CDH1 CDK13 CDK2 CDK6 CEBPB CEND1 CFL2 CHAC1 CHD2 CHD4 CHRM1 CHRM4 CHRNA4 CHST1 CKS1B CLCNKA CLDN1 CLDN7 CLIC2 CLIP4 CLSTN3 CMKLR1 CMTM5 CNN3 CNPPD1 CNPY2 CNTN2 CNTN4 COL26A1 COL9A1 CORO1C CPA3 CPE CPSF2 CREB3L2 CREB5 CREBRF CREBZF CRTC2 CST7 CTDSPL2 CTLA4 CTSA CTSL CTSZ CUL9 CUX2 CX3CR1 CXCL9 CYBA CYBB DACT1 DAW1 DCAF12 DCK DCT DEF6 DHFR DIS3 DLG1 DNAJB5 DNAJC3 DNAJC9 DOLK DPF3 DPP4 DUOXA2 E2F3 ECSCR EDA EGR4 EIF2AK1 EIF2B5 EMILIN2 ENAH EPB41L2 EPHB2 EPHB4 ERBIN ERCC6 ESR1 EVI2A EYA1 F2 F2R F3 FAM117B FAM50A FAR2 FBLN2 FBXO7 FEN1 FERMT1 FGF2 FHIT FHL1 FHL3 FKBP1A FKBP3 FLNA FLRT3 FOS FOSL2 FOXK2 FOXQ1 FRY FXYD6 GABRG2 GAK GAL GALNT7 GCNT1 GEM GHDC GIPR GLRX5 GMPR GNG5 GNPTAB GPD1L GPI GPM6B GPR22 GRN GSDME GSE1 GTF3A H2AC8 H2AJ HBB HCN4 HDAC6 HDX HEMGN HES5 HIF1A HIVEP3 HLA-B HMGA2 HMGB1 HMGCS1 HMGCS2 HNF1B HOXB1 HOXB9 HOXC11 HOXC12 HRH3 HS3ST1 HS3ST2 HSD11B1L HSP90B1 HSPB1 HSPD1 HTN1 HTR3A HVCN1 HYAL1 ID1 IDH2 IDNK IFIT1B IFITM1 IFNGR2 IFNL1 IGSF3 IL1B IL38 ILDR2 IMPDH1 INHBB INKA2 INPP4A INTU IPO7 IRAK1 IRF1 IRF7 IRX6 ISL1 IST1 ITGB1BP1 ITGB3 IVNS1ABP JMJD1C KBTBD8 KCNE3 KCNE5 KCNJ4 KCNK1 KCNK6 KCNQ3 KCNRG KCTD12 KDM3A KDM3B KIF1C KLF6 KLRF1 KLRK1 KPNA3 KPNB1 KRT19 KYAT3 LAMB3 LAMP2 LAPTM5 LARP1 LASP1 LAT LCK LCOR LEF1 LGSN LHX6 LIMK2 LIN7A LMAN1 LNX1 LRMDA LRP8 LRRC39 LSAMP LSM6 MAGED2 MANSC1 MAP1LC3A MAP3K20 MAPK11 MAPKAP1 MBNL2 MCC MCM2 MCTS1 MECOM MED13 METTL1 MIA2 MIF MME MORC4 MOSMO MRNIP MRPL14 MRPS27 MTF1 MTPN MYH9 MYL9 MYO1B MYO1E MYOM1 NAB1 NAE1 NDN NDRG1 NDUFAF1 NDUFS1 NDUFS2 NEDD9 NF2 NFAT5 NFS1 NFYB NISCH NLRC4 NMT1 NOD2 NOTCH1 NPM3 NPR1 NPW NR0B2 NRXN1 NRXN3 NT5C1B NTSR1 NUCLEOLIN OCEL1 OPRK1 OR1S1 OR4D9 OXCT1 OXTR P2RX4 P2RX5 PABIR2 PADI6 PAK3 PAK5 PALS1 PAM PAX9 PCBP1 PCDH7 PCDH8 PCDHA13 PCLAF PDE4D PEF1 PEG3 PHC1 PHF3 PHLDA2 PIGN PIGT PIGV PIK3C3 PIK3R2 PINK1 PIP4K2B PLA2G2D PLA2G2E PLAGL1 PLCG2 PLXNB3 POLR1G POLR2J POT1 PPIC PPIF PPM1A PPME1 PPP1R15B PPP1R3B PRDM12 PRDM16 PRICKLE1 PRKAR1A PRKCD PRKCE PRM1 PRRC2C PRRX1 PRRX2 PRSS2 PRTN3 PSD2 PSMB8 PSMB9 PSMD1 PSMD6 PSMD7 PSME2 PSME4 PSRC1 PTCHD1 PTGFR PTGR3 PURA PYGM RAB11FIP5 RAB27A RAB4B RABL6 RAC1 RACK1 RAD51C RANBP2 RAP1GAP2 RASGRP2 RASGRP3 RBM12 RBMS3 RELA RELT RGCC RGS16 RGS2 RHCG RHOQ RIGI RIPK2 RMDN3 RNF111 RNF128 RNF148 RNF2 RO60 ROGDI ROM1 RP1L1 RPL36 RPL37 RPS24 RPS26 RPS27 RPS27A RPS6KA3 RRAD RREB1 RTL9 RUNX1T1 RUNX3 RXFP2 S100A13 S100A16 S100A8 SACK1H SAFB SAMM50 SBNO2 SCG2 SCYL3 SDC1 SELP SEMA3E SEMA6B SERPINA1 SERPINB1 SERPINB8 SERPINE2 SERPING1 SETD2 SEZ6 SFSWAP SH2D3C SH3GL3 SH3GLB1 SHC3 SHOX2 SIX2 SKAP2 SLC16A5 SLC17A6 SLC18A2 SLC1A7 SLC37A4 SLC38A2 SLC46A2 SLC4A1 SLC50A1 SLC75A1 SLC8A1 SLITRK5 SMC3 SMOC2 SNTB2 SNUPN SOCS1 SOD1 SOX12 SPOPL SPRY2 SPRY4 SRCIN1 SRSF6 ST14 STAT3 STIMATE STK17B SVIL SYCN SYNM SYNPR SYT7 TAGLN TARDBP TAX1BP3 TBCC TGFB1I1 TGM4 THBS1 TIMM8B TMEM168 TMEM175 TMEM268 TMEM65 TMPRSS15 TNFRSF11B TNFRSF9 TNK2 TOMM40L TOPORS TOR1AIP1 TPM1 TPM4 TPP2 TPR TRAF2 TRDN TRIM25 TRPM1 TSC22D1 TSC22D3 TSPAN13 TTI2 TTPA TUBB6 UBA1 UBD UBE2H UBE2S UBE3A UBN1 UBR5 UGCG UQCRH VASH1 VIP WDR12 WDR25 WDTC1 WNK4 YPEL1 ZCCHC7 ZFP36L2 ZFP69B ZFYVE16 ZMAT2 ZMAT5 ZNF205 ZNF267 ZP3 ZRSR2
Column: EMS117977-supplement-Supplementary_Data2.xlsx-6235_preselected_GeneSets-Unnamed_217
Caption: run the final BubbleMap analysis, we used a total of 24 selected gene sets (**Supplementary Data 2**)

Genes (580): ABCA1 ABCA12 ABCA13 ABLIM3 ABTB2 ACBD3 ACTL7B ACVR2A ADAMTSL4 ADGRG4 ADGRL1 ADH1C ADORA2B AKR1C2 AKT1S1 ALKBH5 ALOX12 ANP32E AP3M1 AP3M2 APBB3 APEX2 APOBR APOLD1 APPL1 ARHGAP1 ARHGAP12 ARHGAP23 ARHGAP26 ARPP21 ATAD2B ATAD3B ATF4 ATOH8 ATP1A1 ATP2B1 ATP5MC1 ATP6V0A4 ATP6V1G1 ATP7A ATR AUTS2 B3GNT3 B4GALT1 BAD BBS1 BCLAF1 BDKRB1 BECN1 BLOC1S1 BMPR2 C4BPA C6orf62 CA3 CACNB2 CALD1 CALM1 CAMK2G CARS1 CASQ2 CBLB CBLN1 CCDC80 CCT3 CD164 CD24 CD40LG CD55 CD59 CD83 CD9 CDC20 CDC25C CDH2 CDK5 CDKN1B CDV3 CELF3 CELF4 CHMP2A CHP2 CHRM1 CHST2 CIAPIN1 CIBAR1 CITED2 CLASP2 CLDN6 CLEC7A CLIC4 CLPSL1 CLU CMTM7 CNPPD1 CNPY3 CNTN1 CNTN4 COL13A1 COL27A1 COL8A1 CRH CRTAM CSNK1E CTBP2 CTDSPL2 CTNND2 CTSK CTSV CUL4A CXCL9 CYP19A1 CYP1A1 CYP4F2 DCK DDB2 DDIAS DDIT4 DDR1 DEPP1 DGAT1 DGKA DGKH DHDDS DHRS3 DICER1 DLG2 DLGAP5 DNM2 DOCK11 DOT1L DPP4 DPRX DPY19L4 DPYSL5 DRD4 DSP DSTN DXO E2F3 ECT2 EDA EGF EHD1 EIF2S2 EIF4G1 ENO3 ENTPD1 EPAS1 EPB41L4B EPHA1 EPN1 ERBIN ERP27 ERRFI1 FABP4 FAM13B FAM194C FAM89A FAR1 FBN1 FBXO5 FCER1G FCGR1A FCHSD2 FERMT2 FFAR2 FGF7 FGR FHOD1 FLT4 FOS FOSL1 FOXA1 FOXA2 FTSJ3 GABARAPL1 GABBR2 GAD2 GAGE5 GALNT2 GALNT3 GAMT GFER GHDC GJB1 GLA GOPC GPAM GPC3 GPC4 GPM6B GPR107 GPR180 GPRC5B GPRC5C GREM1 GRK5 GSC GSN HAVCR1 HDHD3 HDX HEXB HIPK1 HMGA1 HMGN3 HOXC10 HOXC11 HOXC12 HOXD9 HS3ST2 HSPA4 HSPA9 HSPB8 HSPD1 HYAL3 ID4 IFIT3 IFNE IFT38 IGFBP7 IL11 IL15 IL20RA IL33 IL37 IMP3 ING4 INHBC INPP1 IP6K2 IRAG1 IRX4 ITGAD ITGB7 ITPRID2 IWS1 JAM2 KANK1 KANSL1L KCNN4 KCTD15 KDELR3 KDM1A KHSRP KIF16B KLF10 KLF7 KLK10 KMT2A KPNA1 KPNA3 KRT6A KRT85 KRTAP23-1 KRTCAP2 L1CAM LAMP2 LAP3 LARP7 LBH LCK LCOR LDB2 LFNG LGALS3BP LIMD2 LOXHD1 LRMDA LSM10 LY9 MACROH2A1 MAF MAG MAP7D1 MAPK8IP3 MAPKAP1 MAPKAPK3 MARCO MAT1A MBNL1 MBNL2 MCM6 MED12L MEIS2 MEPCE MEX3C MGST2 MINDY3 MMP9 MPPED2 MRPL3 MRPL35 MRPL44 MRPS9 MSRB1 MT1HL1 MTHFD2 MTHFD2L MUCL1 MYCT1 MYF6 MYL6 MYO5A NAGLU NCAPD2 NDUFA6 NDUFA9 NDUFB1 NDUFC2 NDUFS1 NDUFS8 NECAP1 NEDD4 NEDD8 NET1 NEXMIF NF1 NFKBIA NGF NHERF1 NHSL3 NID1 NKX2-1 NOC2L NOD1 NOL4 NOP14 NR1H3 NR3C2 NREP NRG1 NRGN NRIP3 NRK NSMCE2 NT5E NTM NUMBL NXPH1 NXPH3 OMD OPRD1 OR10Q1 OR10V1 OR1D5 OTUB2 OVOL1 OXT PAFAH1B1 PAK5 PAM16 PANK1 PANK3 PARP8 PAX6 PCBP1 PCDH9 PCDHGB7 PCYT1B PDCD2 PDK1 PDP1 PDXK PEG3 PFKFB2 PGM2L1 PHKA2 PHLDA2 PIGH PIN4 PIP5K1A PITPNM2 PKM PKN3 PLCG1 PLEKHH3 PLEKHJ1 PNKD POLD2 POLR2C POMP POU2F1 PPIL1 PPM1A PPM1D PPP1CC PPP1R15B PPP1R3B PPP1R8 PRDM10 PRDX3 PRDX5 PRELID1 PRKACA PRKCE PRKD2 PRNP PRPF4 PRR7 PRRG1 PRRG3 PRRX1 PSAP PSMB10 PSMB9 PSMC4 PSMD4 PSME3 PSPC1 PTCHD1 PTGER2 PTH2R PTMS PURA PYDC1 QPRT R3HDM1 RAB1A RAB27A RAC3 RAD51 RAI1 RANBP1 RARA RBL1 RBP5 REEP4 REG3G RERE RHOJ RHOU RIPK4 RNF125 RNF128 RNF13 RPA3 RPL10 RPLP0 RPP25 RPS27 RPS27A RPS3 RRS1 RUNX2 S100A12 S100A9 SAMD10 SAMD12 SATB1 SBF2 SCN3A SCNM1 SDC1 SDHA SEC24D SEC63 SEMA3C SEPHS2 SERINC3 SERPINH1 SERTAD3 SESN3 SETD2 SFXN3 SGPL1 SHKBP1 SIAE SIAH2 SIGMAR1 SIRT1 SIRT4 SIRT6 SLAMF7 SLC38A1 SLC3A2 SLC4A2 SLC5A2 SLC6A9 SLC7A13 SLC7A5 SLCO4A1 SMAP1 SMAP2 SMARCA2 SMC3 SMIM3 SNCA SNED1 SNRPD2 SNTB2 SNX13 SNX22 SOAT1 SOCS6 SOD3 SOX10 SOX4 SPATS2L SPHK1 SPOPL ST8SIA6 STC1 STC2 STIM1 STIMATE STYK1 SV2B TAF11 TAGLN TANC1 TCAP TCF7L1 TCP1 TCP11L2 TDP2 THNSL2 TLE4 TLX1 TM4SF1 TMBIM1 TMEM184C TMEM63C TMEM71 TNFRSF21 TNFSF11 TNFSF4 TOGARAM1 TOR1AIP2 TPM3 TPP1 TRAF3 TRAF6 TREM2 TRIB2 TRIM15 TSBP1 TSC22D1 TSPAN4 TST TUFM TXNDC9 TYROBP UBE2H UBE2K UBE2L6 UBE3A UBL5 UBLCP1 UBQLN1 UGT1A6 UQCR10 VAMP3 VAX1 VCAM1 VIM VMA12 VPS11 VPS16 VPS37B WDR19 WDR74 WDTC1 WNK3 WNT4 WNT8A XBP1 XDH YTHDC1 YWHAE YWHAQ ZBTB9 ZCRB1 ZFP91 ZFPM2 ZFY ZNF43 ZNF668 ZNF8 ZP1
Column: EMS117977-supplement-Supplementary_Data2.xlsx-6235_preselected_GeneSets-Unnamed_218
Caption: run the final BubbleMap analysis, we used a total of 24 selected gene sets (**Supplementary Data 2**)

Genes (576): AAMP ABCA5 ACBD4 ACOX1 ACTA2 ACTN2 ACTN4 ACVR2A ADAM17 ADAMTS17 ADAMTSL5 ADGRG2 ADORA1 ADRB2 AGER AGXT AHCYL1 AIFM3 AIMP1 AKR1B1 AKT2 AKT3 ALB ALDH1A2 ANKRD13A ANKRD35 ANXA3 ANXA6 AP3M1 AQP8 ARHGAP12 ARHGAP22 ARHGAP4 ARHGAP6 ARID1B ARID4A ARID5B ARL3 ARPC3 ASCL3 ATP1B1 ATP2B2 ATP2C1 ATP5MC2 ATP6V0E1 ATRX B3GNT9 BACE1 BCDIN3D BCKDHA BMP5 BOK BRCA1 BRDT BST2 BTAF1 BTBD1 BTBD10 BTBD8 BUB1 BZW2 C1QTNF7 C1S CA9 CABP5 CACNB3 CACUL1 CALD1 CALML5 CARMIL1 CASQ1 CASQ2 CBR1 CCDC24 CCL1 CCL20 CCL5 CCN1 CCT3 CD109 CD7 CD79B CD86 CDC23 CDC73 CDK5R2 CDK6 CEMIP2 CENPI CEP128 CEP95 CERS6 CFAP54 CFI CGGBP1 CHD2 CHD4 CHD6 CHD9 CHODL CHRDL1 CHRNA7 CHST9 CILP CLASP1 CLCN2 CLDN2 CLDN3 CLSTN2 CLSTN3 CNPPD1 CNPY3 CNST CNTD1 CNTNAP2 COG1 COL28A1 COL6A1 CRABP2 CREB1 CREB5 CREBZF CTDSPL2 CTNND2 CTTN CXCL17 CXCL3 CXCL9 CYP2A7 DCK DDB2 DDIT3 DDX60 DEFB129 DGKH DHRS3 DHTKD1 DLAT DLG2 DLG4 DMD DNAAF5 DPEP2 DPY19L3 DVL2 E2F8 EDA EGLN2 EGR1 EGR3 EIF1AY EIF2AK3 EIF2S2 EIF4EBP2 EIF4G1 EMC6 EML4 EPHA2 ERCC1 ERF ERG28 ERP29 ESR1 EXO1 EXOSC8 EYA1 FAM174A FAM184A FBL FBXL13 FGFR1 FH FHIP1B FKBP9 FLNB FMR1 FOLR2 FOSL1 FRMD4B FSTL4 FUT8 FYB1 GABARAPL1 GALNT4 GAP43 GDPD1 GGNBP2 GINS1 GIPC1 GIPC2 GLMP GNG8 GNPDA1 GP5 GPHA2 GPHRA GPN3 GPR162 GPR3 GPRC5B GPRC5D GRK5 GRP GSR GTF2A2 H2AC11 H4C1 HBB HDAC4 HEPACAM HHEX HIC2 HINT1 HK1 HLA-DOB HOGA1 HOXA3 HOXA5 HOXC10 HOXC11 HSCB ID1 IFIH1 IFNA7 IGF1R IHO1 IL13RA2 IL17A IL17C IL1B IL2RA IL6 IMMP2L ING3 INHA INHBE INPP4A INPP5F INTS13 IP6K2 IRF2BP1 ISG15 ITGB4 ITPA JMJD1C KCNJ11 KDR KIDINS220 KIF12 KIF16B KIF1B KIF1C KLF2 KLHL11 KLHL30 KPTN KRT10 KRT16 KRT36 LAMC2 LCP2 LDB2 LETMD1 LGALSL LIFR LOXL3 LRRC17 LRRC19 LRRC8A LRTM3 LTBP3 MAFF MALT1 MAP1B MAP1LC3B MAP3K3 MAPK1 MAPK15 MBNL1 MCU MEA1 MED13 MEIS1 MEP1A MGLL MGP MIMS1 MON2 MOSMO MPZL3 MRC2 MRPS15 MRPS24 MRPS7 MSTN MSTO1 MT3 MTERF1 MXRA8 MYL5 MYO1D MYO1F MYOM1 N4BP2L1 NAMPT NDC80 NDUFA13 NFE2L2 NFIX NFKBIA NGFR NHERF1 NKAP NKIRAS2 NLRP3 NLRP6 NOLC1 NOTCH2 NPAS2 NR3C2 NRP1 NRXN3 NSF NSMCE4A NTN4 NTSR1 NUP62CL NXPH1 OAS1 ODAD3 OPRK1 OPRL1 OR10J1 OR2C1 OR5B17 OR6X1 OR9Q1 ORAI2 OTULINL OTX2 PACSIN1 PARK7 PARP1 PARVA PATZ1 PCDH8 PCLAF PCYT2 PDCD6 PDE3B PDF PDS5B PDZD2 PEG10 PEG3 PELI2 PGLYRP1 PGLYRP2 PHEX PHLDA1 PIGV PIH1D2 PIK3CD PKIA PKIB PLA2G4F PLCB1 PLEKHH2 PLEKHH3 PLEKHN1 PLOD2 PLPP1 PNKD PNMA1 PNPLA2 POLR1D POPDC3 POU2F1 POU3F3 POU4F2 PPARA PPARGC1A PPBP PPM1A PPM1B PPM1E PPP1R12C PPP1R14C PPP1R15A PRDM13 PREPL PREX1 PRKCE PRKCH PRKRA PRM1 PRRC2C PRSS57 PRXL2A PSMA6 PSMB7 PSMB9 PSMC1 PSMD14 PSME3 PTAFR PTCHD4 PTGER2 PTMA PTMS PTPN14 PTPRC PURA RAB10 RACK1 RAD54L RALGAPA1 RAP2B RAPGEF4 RARB RASGRP1 RAVER2 RBBP8 RBMXL2 RCC2 RCN1 RELN RGS2 RHOA RIPOR1 RLN2 RNF128 RNF138 RNF141 RPL11 RPL14 RPL18 RPS2 RPS27A RPS6KB1 RPSA RRM2 RSF1 RTKN RTL3 RTP1 RTTN RUNX3 S100A14 SBSPON SCRN3 SEC23IP SEMA6A SERPINI1 SEZ6L2 SFXN2 SGIP1 SGPL1 SHKBP1 SIN3A SIRT1 SIRT2 SKIL SLC1A4 SLC25A1 SLC25A39 SLC25A5 SLC26A11 SLC27A2 SLC34A3 SLC39A9 SLC4A1 SLC52A3 SLC6A5 SMARCD2 SMC4 SMC6 SMO SNX15 SNX17 SNX6 SOCS3 SORCS2 SOX2 SPACA3 SPACA9 SPIN4 SPOCK2 SPR SPRY2 SPTY2D1 SRD5A2 SRSF7 SSTR2 STAP1 STAT6 STX11 STXBP6 SULT2B1 SUSD6 SUV39H1 SV2B SWAP70 SYCE1 SYNDIG1 TAF5 TASOR TBC1D3G TBL1X TFE3 TGM2 THBS2 THYN1 TIMCC TMEM163 TMEM54 TMEM69 TMEM95 TMSB4X TNFRSF21 TNFSF11 TNFSF13B TNFSF14 TNPO2 TNPO3 TNRC6A TNS2 TOR3A TPCN2 TPPP3 TRAF5 TRAF6 TRDN TRIM3 TRIM44 TRIM8 TRMT5 TSLIG3B TSPAN5 TSPAN6 TTI2 TWF1 TYK2 TYRO3 UBC UBE2B UBE2H UBE2I UBE2L6 UBE2O UPB1 USF3 USP36 USP9X VAMP8 VAT1 VCAM1 VPS16 VPS37B WDR45 WFDC10B WNT11 WNT16 WNT2B WWC3 XBP1 YES1 YPEL5 ZCCHC2 ZCCHC8 ZFAND1 ZFPM2 ZFYVE27 ZNF14 ZNF175 ZNF266
Column: EMS117977-supplement-Supplementary_Data2.xlsx-6235_preselected_GeneSets-Unnamed_219
Caption: run the final BubbleMap analysis, we used a total of 24 selected gene sets (**Supplementary Data 2**)

Paper: PMC7610367 (part 7 of 42)
